Paper: PMC9152460
Gene lists read by software from the paper's tables and supplementary files (Rummagene). Names were converted to human gene symbols, whatever the organism studied; row order is not kept.

Column: fcimb-12-884272.nxml--Analyte
Caption: of IL-8, IL-1β, IL-22, CCL17, and CCL3 were comparable between HPV-pos and HPV-neg women (**Table 3**)  Cytokine and chemokine concentrations in cervicovaginal mucus from women with symptomatic cervical ectopyN=35 (pg/mg)CytokinesIL-1βIL-2IL-4IL-6IL-8IL-9IL-12pIL-13IL-17BIL-21IL-22TNF-αIFN-γChemokinesCXCL10CCL11CCL17CCL2CCL5CCL3CXCL9CXCL5CCL20CXCL1CXCL11CCL4
Genes (19): CCL2 CCL17 CXCL9 IL4 CCL5 IL9 CXCL1 IL22 IL17B IL13 CXCL11 IL2 CCL3 CCL4 IL6 CCL11 CXCL5 CXCL10 CCL20

Column: Table_4.docx-0-Analyte
Caption: or more samples (IL-1β, IL-8, IL-22, CCL11, CCL17, CCL2, CCL5, CCL3, CXCL5, and CXCL1) (**Supplementary Table 4**)  Click here for additional data file
Genes (18): IL5 CXCL1 IL4 IL9 CCL2 CXCL9 IL2 CXCL10 IL17B CCL17 IL6 CCL5 IL10 CXCL5 IL17A IL22 CXCL11 IL13
